Paper: PMC11005001
Source: Rummagene, which extracts columns of genes from supplementary tables. Genes are given as human symbols even where the study used another organism, and not in the table's order.

Column: mmc5.xlsx-A_KinSwing_Predictions_Pilo-kinase_P_M_4_h; mmc5.xlsx-A_KinSwing_Predictions_Pilo-kinase_P_M_24_h
Genes (159): AKT1, AKT2, ATM, ATR, AURKA, AURKB, BRAF, BRSK1, BUB1, CAMK1, CAMK2A, CAMK2B, CAMK2D, CAMK4, CAMKK1, CAMKK2, CDC7, CDK1, CDK2, CDK3, CDK4, CDK5, CDK6, CDK7, CDK8, CDK9, CHEK1, CHEK2, CHUK, CLK1, CLK2, CSNK1A1, CSNK1D, CSNK1E, CSNK2A1, CSNK2A2, DAPK1, DAPK3, DYRK1A, DYRK1B, DYRK2, EEF2K, EIF2AK2, GRK1, GRK2, GRK3, GRK4, GRK5, GRK6, GSK3A, GSK3B, HIPK2, IKBKB, IKBKE, ILK, IRAK1, IRAK4, LATS1, LATS2, LRRK2, MAP2K1, MAP2K3, MAP2K4, MAP2K6, MAP2K7, MAP3K1, MAP3K11, MAP3K14, MAP3K3, MAP3K5, MAP3K7, MAP3K8, MAPK1, MAPK10, MAPK11, MAPK12, MAPK13, MAPK14, MAPK15, MAPK3, MAPK7, MAPK8, MAPK9, MAPKAPK2, MAPKAPK5, MARK1, MARK2, MARK3, MELK, MKNK1, MOS, MTOR, MYLK, NEK1, NEK2, NEK6, NLK, OXSR1, PAK1, PAK2, PAK3, PAK4, PDPK1, PHKG1, PIM1, PIM2, PIM3, PINK1, PKN1, PLK1, PLK2, PLK3, PLK4, PRKAA1, PRKAA2, PRKACA, PRKCA, PRKCB, PRKCD, PRKCE, PRKCG, PRKCH, PRKCI, PRKCQ, PRKCZ, PRKD1, PRKD2, PRKDC, PRKG1, PRKG2, RAF1, RIPK3, ROCK1, ROCK2, RPS6KA1, RPS6KA3, RPS6KA5, RPS6KB1, RPS6KB2, SGK1, SIK1, SIK2, SRPK1, STK11, STK26, STK3, STK38, STK39, STK4, TBK1, TGFBR1, TGFBR2, TRPM7, TTBK1, TTK, ULK1, VRK1, VRK2, WNK1

Column: mmc5.xlsx-B_KingSwing_Predictionds_Dpam-kinase_D_U_4_h; mmc5.xlsx-B_KingSwing_Predictionds_Dpam-kinase_D_U_24_h
Genes (158): AKT1, AKT2, ATM, ATR, AURKA, AURKB, BRAF, BRSK1, BUB1, CAMK1, CAMK2A, CAMK2B, CAMK2D, CAMK4, CAMKK1, CAMKK2, CDC7, CDK1, CDK2, CDK3, CDK4, CDK5, CDK6, CDK7, CDK8, CDK9, CHEK1, CHEK2, CHUK, CLK1, CLK2, CSNK1A1, CSNK1D, CSNK1E, CSNK2A1, CSNK2A2, DAPK1, DAPK3, DYRK1A, DYRK1B, DYRK2, EEF2K, EIF2AK2, GRK1, GRK2, GRK3, GRK4, GRK5, GRK6, GSK3A, GSK3B, HIPK2, IKBKB, IKBKE, ILK, IRAK1, IRAK4, LATS1, LATS2, LRRK2, MAP2K1, MAP2K3, MAP2K4, MAP2K6, MAP2K7, MAP3K1, MAP3K11, MAP3K14, MAP3K3, MAP3K5, MAP3K7, MAP3K8, MAPK1, MAPK10, MAPK11, MAPK12, MAPK13, MAPK14, MAPK15, MAPK3, MAPK7, MAPK8, MAPK9, MAPKAPK2, MAPKAPK5, MARK1, MARK2, MARK3, MELK, MKNK1, MOS, MTOR, MYLK, NEK1, NEK2, NEK6, NLK, OXSR1, PAK1, PAK2, PAK3, PAK4, PDPK1, PHKG1, PIM1, PIM2, PIM3, PINK1, PKN1, PLK1, PLK2, PLK3, PLK4, PRKAA1, PRKAA2, PRKACA, PRKCA, PRKCB, PRKCE, PRKCG, PRKCH, PRKCI, PRKCQ, PRKCZ, PRKD1, PRKD2, PRKDC, PRKG1, PRKG2, RAF1, RIPK3, ROCK1, ROCK2, RPS6KA1, RPS6KA3, RPS6KA5, RPS6KB1, RPS6KB2, SGK1, SIK1, SIK2, SRPK1, STK11, STK26, STK3, STK38, STK39, STK4, TBK1, TGFBR1, TGFBR2, TRPM7, TTBK1, TTK, ULK1, VRK1, VRK2, WNK1
